Paper: PMC9045663 (part 1 of 2)
Source: Rummagene, which extracts columns of genes from supplementary tables. Genes are given as human symbols even where the study used another organism, and not in the table's order.

Column: pone.0267291.s005.xlsx-Oncogenes_targeted_by_normomiRs-Gene_Symbol
Caption: database. This analysis indicated that a large number of oncogenes were targeted by normomiRs (**S1 Table**)  The list of various experimentally validated oncogenes predicted to be targeted by normomiRs.(XLSX)  Click here for additional data file
Genes (1461): KCNJ2, POFUT4, RRN3, DAAM2, ETS1, MARCKS, VAV3, MCF2, EPHA7, THRA, RPS6KA3, MACC1, SEMA3A, ATG7, NEDD4, CDC7, IL1RAP, SLC17A6, PTPRZ1, KIF11, FKBP14, UBR5, NDRG2, CARF, MYB, CLSPN, MRAS, GRM8, HSPD1, NAA40, ISL2, SKI, ZBTB33, UBE2F, MAP2K6, RAF1, RNF144A, ESRRA, BCL7B, USP6, BHLHE22, GLCE, TG, ARRB1, AMER1, HSPG2, PFN2, SLC38A1, ATXN3, DCLK1, C1GALT1, YWHAZ, GSR, USP32, NUCKS1, IRF1, PATZ1, FZD2, HMGB3, EED, CYLD, MSI2, RECK, DCUN1D1, PIM3, EPB41L5, GSPT1, DUSP5, NPAS2, TNFRSF11B, PSMD7, SALL4, MSN, SERPINE1, PFKFB4, TARDBP, SHC3, PAK2, PBX1, TMPRSS2, PAX5, MIB1, JOSD1, FOXK2, AIP, ELOVL6, EDNRB, SYT7, CPEB4, COLQ, RPS6KA6, SYNCRIP, RUNX1T1, EIF2AK2, THBS2, CDK8, ADAM12, SRSF7, AGO1, SOX4, NUCLEOLIN, LSAMP, PTPRG, STAM2, FZD3, CHAF1A, PRPF40A, STAM, NFE2L3, RAI14, NRN1, PXN, BCL2, TOB1, PTH, CDON, RORA, DGCR8, ST6GAL2, RASSF5, CUL2, BCL11B, ARID3A, FERMT2, ELF3, GDF10, DBH, PIK3R3, CACNA1G, OGN, PIK3R1, STAT5A, VCAN, TRRAP, HBP1, SPOCK2, PBX2, PRDM5, GIT1, SLC12A2, TSPYL2, RELN, DCBLD1, YBX3, RUFY3, ZDHHC5, ITCH, TPM4, SOX11, TRIM44, DHFR, MEIS2, UBL3, ACSL1, TGFBR2, PLCB1, CLDN1, IKBKG, BMPR2, SRSF4, CBX2, SFRP1, GJA3, CCDC43, ZMYND8, NRAS, SOCS7, BTRC, TRIM27, GRM1, SPIN1, NEDD9, HTR2A, TAOK1, E2F7, FOSB, USP13, EGR3, ARL5B, MTF1, PTPN11, SPRY2, KMT2D, DICER1, FLVCR1, FAS, PLD1, SLC16A7, PLXNA1, IL6R, ADNP, NR3C2, E2F5, DPH1, XIAP, NT5C2, EIF5A2, SPNS1, MTDH, IKZF1, RNF2, COXFA4, OTUB2, LARP1, FGF7, ADAMTS8, PGD, FBXO9, GAS2, MYH9, TPD52, MLXIP, CASP3, P4HA2, FOSL2, HIP1, TPM3, DONSON, UBQLN4, RPS6KC1, ZFAND4, KCNA1, MYLK, IREB2, MDFI, LPL, TMEM134, TNFAIP3, SF3B3, BCLAF1, GALNT3, ANK1, PPM1D, PAK1, RICTOR, MXD1, INTS7, SCARB1, GPER1, HOXB3, NSD1, JAK1, RPS6KB1, TRIM36, CD226, ADO, CLCN3, TFCP2L1, MCM10, NT5C1A, GRB2, YRDC, RAB10, RCHY1, MAPK8, SIK2, PTEN, OGT, SKIL, PGR, APLN, WNT2B, PIK3CA, UBE2L3, CTCF, CMPK1, HBEGF, ANGPTL2, PLXND1, HHEX, CDYL2, TIA1, GAB2, MAP4K4, KIF26A, SETBP1, NF1, ASAP3, LHX1, IGF1, RB1, RHOT1, HRK, ARID4A, RAP2A, AGO2, VTCN1, HOXA1, UNC5B, KIT, CLTC, RNF168, NAMPT, ZMIZ1, HAS2, PFKFB3, INHBB, FILIP1L, AKT3, PHF20, RELT, SALL2, CPXM2, IRF2, NUTF2, MMP16, KMT2C, VMP1, ZIC1, TACR1, MAML1, USP15, TET1, NISCH, GLS2, UHRF2, SLC26A4, CAV2, ZBTB7B, MAPK6, FOXO3, KIF18B, WDR12, LMO3, TGFBR3, SHISA5, IPO7, NEK6, SMAD5, KLF13, HGF, CDCA4, LYVE1, NFKBIA, IGF2R, ZFP36L1, LIMK1, RNF38, DCUN1D5, USP6NL, RASGEF1A, SUV39H2, EYA1, ZEB2, SLC18A2, RAG1, EPAS1, ESR2, ALOX12, HOXC9, ZNRF3, ATM, GINS2, LIMD1, MAF, STRN4, PEG10, BMI1, RAB5A, MPHOSPH9, RHOBTB2, CYP24A1, DUSP6, BCOR, PLXNC1, CYB561, TIMP3, UBE4B, ATG5, DHH, BFAR, KIF3C, TCF12, SOX6, HMGA1, TAB3, SF3B1, KDM4A, TENM1, MORC4, AFF1, STYX, CD38, TGIF2, PCDH8, RNF19A, POU4F2, PPM1A, PDE4D, RUNX3, FBXL20, NUAK1, RNF6, HAVCR2, AKIRIN2, PCSK7, RDX, DDX3X, SMC2, HNF4G, COL5A1, MYSM1, HDAC5, NEUROD1, MEMO1, RNF43, PAPOLG, FOXO4, CHEK1, ASPN, KDM6A, ZBTB16, MAPRE1, MAP2K1, SQSTM1, RCOR1, NF2, CCNJ, HPGD, LYN, EFS, PTPRT, DNM3, CPM, GPR34, SERTAD2, SCAMP1, CHUK, WBP2, CASK, RAP1A, CMTM6, HOXB4, CLDN2, FLNB, PCDH7, IGF2BP3, PNPLA2, SCN1A, SPRY1, TPM1, DSG3, BMF, EEF2K, RASGRP1, NGF, GHR, PLOD2, FGF9, ELL2, EZH2, DEPDC1, FOXD1, TRPM7, TCF7, STK33, SLC35A3, STK38L, MARK3, SMAD2, HOXB2, ZFX, CDC42, DAB2, SMC1A, U2AF2, BCL2L2, HMGB2, SUV39H1, NR5A2, GNAI2, IGFBP4, DCBLD2, PRPSAP2, SOS1, A1CF, RASGRF1, PKP2, YTHDC1, SETD7, PBRM1, DRG1, VOPP1, NTN1, ACAP2, GNA12, SACK1A, COL11A1, SLC25A37, WDR1, ABL1, PRDM1, CSE1L, TRABD2B, GJA1, CCDC68, TRADD, GLS, IGF1R, EPHB6, CRK, CBX5, DNM2, CBFB, CAPRIN1, WNT3, AFAP1L2, DPYSL2, PMAIP1, OTUB1, BCL2L11, RAP2C, SERBP1, WIPF1, BCAT1, CHD1, FGF2, HNRNPA2B1, CCNK, VASN, TET2, TMEM168, IL2RA, PROK2, ELAVL1, CCND2, CELSR3, PTPRU, VDR, HMGN5, RAB3IP, DDAH1, ERRFI1, INSR, ARPP19, ATF3, CCNE2, CCDC50, AP1G1, NRP2, DYRK1A, PICALM, GREB1, REL, PRDM16, ARL4C, LRIG1, SEC62, RHBDD1, SOCS3, MRPL35, BIRC2, PMEPA1, CORO2A, RAB21, PCDH9, HDAC7, CDK6, PIK3CB, LZTFL1, SDCBP, WNT10B, FRK, LAMC1, KPNA2, ZNF281, SMARCD2, PARVA, ARL11, PEAK1, AKAP13, RIT1, ROCK2, SFPQ, ACSL3, SP1, HEYL, TFRC, HOXA9, RASD1, NCAM1, NFIC, APPBP2, IKZF3, KSR1, WNT5A, FUS, CTHRC1, SOS2, FOXD2, HELLS, E2F6, DIP2B, ROCK1, VASH2, APP, THBS1, AKT2, MAPK7, TUSC2, JARID2, ABR, COL3A1, EML4, CCAR2, SMARCB1, SRGAP2, EGLN2, IGSF1, PCGF2, G3BP2, GLI2, PDS5B, ARID1A, UBE2O, SPRY3, LASP1, CACNA1A, LEP, ABHD6, LEPR, L2HGDH, COL1A1, CPNE3, STK35, RSPO3, ASF1B, AMOTL2, CEP55, SOCS1, RFX3, EOMES, TSPAN4, AFF3, PAG1, RAB23, FOXC1, BZW1, PTRH2, CBX6, PAK6, INTU, SETDB1, RAB7A, PIGU, CANT1, FAP, SLC4A7, JAK2, DNMT3B, NOTCH2, SSR3, HK2, SIK3, NIT2, IL12B, IDE, OLFML2A, ROR2, WNT3A, ZHX3, SLC6A3, E2F3, ACTB, SND1, ARID5B, TAL1, DNAJB4, RPRM, PER3, ITGA5, CIB2, CACYBP, LOXL2, LBH, YPEL2, USP2, ERN1, GNAQ, SLC4A4, CHSY1, IGF2BP1, BECN1, BCL9L, STRN, PSIP1, ABHD5, PIGX, PAX2, SOX13, CHD5, MON1B, LIFR, DR1, RTKN, FBN2, ONECUT1, RASA1, SETD1B, ZNF704, NKX2-2, SOX12, FZD5, TRIM63, KLF12, TRIB1, MET, FGFR2, KDM5B, GNS, APC, CELSR1, GAN, TNFRSF1B, ZNF423, GPR37, NACC1, GOLM1, GALNT7, BTG2, YTHDF3, GOPC, JDP2, NFIA, RRM2, IBSP, RAB14, CGREF1, DCC, CBFA2T3, IGFBP5, PTPRK, PDK3, RHOB, HDAC9, DIS3, ADAMTS5, USP9X, CCDC80, PPP6C, LMO1, KDM5A, CCNG1, SESN2, PAPPA, CORO1C, NLRC5, LRRC4, FZD4, PIGA, DBN1, PDCD4, TERT, LZTS2, RAB27B, SPARC, DAPK1, CBLB, EIF3A, NUP153, BIN1, TBL1XR1, DACT1, MAP3K2, CSNK2A1, PLEK2, PHF19, NFATC2, ZBTB7A, SUB1, FN1, LNX2, TNFAIP8, ZNF395, PDCD10, NHSL3, STK39, GRB10, TRIB2, TMBIM6, AK4, SALL1, CBLC, MEST, WNT7A, ZIC5, TFDP1, PIK3CD, BMP2, RAB3D, FST, SFRP2, SFMBT1, CCR7, DGKB, DDX6, AKT1S1, SEMA6A, FUBP1, ARHGAP5, PAX3, GNG4, HOXD9, DIXDC1, LIN28A, AURKA, CACNA1D, CCNH, PPP2R1B, NDRG4, FBXO45, EIF1AX, HNF4A, G3BP1, CCNE1, GTF2I, CPEB1, FGF5, LRP6, IGF2BP2, ZFP36L2, HMGA2, MAPK1, ZHX1, DES, AZIN1, KLF14, CHKA, NCOA1, TNKS, SORBS1, CBL, RSF1, ERG, TSHZ2, TNRC6C, SNAI1, NFATC1, NET1, COX15, HOXA11, ONECUT2, GRHL2, NOVA2, MYBL1, THY1, ARF6, HMGN2, KAT7, COL4A1, LATS2, DENND4C, FAM3C, DOK6, FGD1, PAFAH1B1, ENPEP, DMTF1, DRAM2, GNAS, LDLRAD3, MBNL2, SRPK1, LOXL1, PTBP2, FBXL19, SEMA4D, ATG9A, SLC7A11, RAPGEF2, LMO4, CCND1, MAVS, PRR11, SHH, RUNX2, SSX2IP, ZC3H13, COL10A1, GMDS, STC2, MEDAG, ENAH, AFF4, HMGCR, BCL2L1, NOVA1, FOXK1, HSP90B1, MME, ADCYAP1, RBM38, PSMC2, SLC6A1, SMARCC1, PTPRD, YY1, UPF1, EPHB2, MRGBP, ASH1L, PREX1, SMARCD1, UBE2K, TAT, SULF1, TFAP2C, KLF8, ELF5, ZEB1, KIF2A, KIF21B, USP22, KRAS, MBOAT2, PI15, BMAL2, PDE7A, SIRT1, OSBPL3, CREBRF, TCF19, ZBTB4, RTKN2, EIF4A1, RHOH, MCL1, CDKN1A, CCNF, DNA2, CDC6, B4GALT1, SOCS2, PRKAA2, TMED5, TGIF1, MKNK2, PPIB, SKP2, STEAP3, REST, MAGEA4, PLAGL2, KAT6A, FLT1, PTPN2, SMAD7, SMAD3, RANBP2, MBD1, CTNNBIP1, NPAS3, KLF3, ADAM17, TSPAN18, GPM6A, VAMP8, EPB41L3, SACK1F, DGKZ, NHLH2, TIGIT, KIF26B, PDGFRA, TRPM3, BORA, GLDC, COL7A1, EGLN3, RGS4, NFIB, MAGI2, SIRT4, HOXC11, CERS6, HLF, PODXL, ROBO1, NKX3-2, STMN1, KCNN4, GSK3B, JPH3, NIN, PITPNC1, NAP1L1, PPP1R15B, RAD18, OTUD6B, BCR, PHIP, RNF220, RREB1, PML, VEZF1, CHFR, TNC, TBX1, RBL2, HACE1, SEC61A1, ETV6, ANKHD1, CASR, ARL2, MAT2A, ADAM19, LRIG2, STAT5B, ATF1, MAML2, SOX2, ADM, EZR, DCP1A, IRS2, SYNE1, PRMT6, MSI1, NEK7, PPP2CA, NDRG1, ERBB2, RAD23B, GLIS3, SSRP1, COL6A3, P2RY2, TSC1, B3GNT5, RGS17, NTRK3, KPNB1, UBE2V1, CRTC1, RGS20, PNN, WEE1, ST6GAL1, SPTBN2, CDH4, CDC25A, NCOA2, PPP1R9A, SCD, MAD2L1, ARID3B, POU3F2, SBNO1, PHF6, ZNF609, NEBL, NT5E, KAT6B, AXL, PMP22, SOX5, PTGER4, GRM5, RAB11FIP1, SRSF9, CSMD1, NRG2, ANXA2, DRD1, PRELID2, GDF2, ELF4, TNFRSF8, KAT8, CREB1, TMSB4X, CD34, MTSS1, TOX, USP53, TGFBR1, ATF2, YOD1, TXNDC5, CDK5R1, STX3, RLIM, MMP14, ELK4, SHC1, ERBB4, ENHO, ZBTB20, FGFR3, MEF2C, TCF4, TBX18, KDM4B, TRAF6, NRIP1, SRXN1, CNOT6L, JUN, TBC1D12, FLI1, EYA4, SLC35A4, GREM1, AKAP9, PTPN13, NR4A2, RNF40, OTUD4, AKAP1, ANTXR2, PRKD3, AFAP1, CLOCK, EPB41, LEF1, DMD, RAB1A, CKS2, TRPS1, ANXA4, TRIM7, DLL4, UNC13B, PTPN3, AKAP12, EMP2, VAPA, ZNF774, ASF1A, ASAP1, CDK1, BDNF, TKTL2, TFEB, MAP3K13, CDK14, NUP160, CDC73, GBX2, MEF2A, PIWIL2, FOXP2, SATB1, S100PBP, KCNA3, PSME3, PRKCI, RNMT, GATM, EIF3J, RRAS2, ANXA11, TPT1, ANKH, CPEB2, TMPO, EFNB2, TMX1, MEX3D, TLR3, GALNT14, TEAD1, CRISPLD2, APLNR, EPS8, KIF5A, MCC, AMOTL1, ENTPD5, PTP4A2, HOXA13, CPA4, RAB22A, SGK1, AMOT, NOTCH1, CAMLG, SOX7, TLL2, ZNF267, FBXW7, SNX5, DNMT3A, CEP128, SLC45A3, MAP3K11, MEF2D, OXTR, PLCE1, ZDHHC20, WTAP, FOXQ1, RET, CCDC107, MARVELD2, CEACAM1, MLF2, PTPN1, VGLL4, RND2, HHIP, RYBP, GALNT10, E2F2, OTX2, CCDC6, SH3GLB1, BRD2, PTBP1, MXI1, ARID1B, SHANK2, GNPTAB, MECP2, PRLR, STC1, KMT2A, GDF6, BRCC3, LPP, DYRK1B, MOB1A, RIPK4, ZNF292, PITX1, HSPA2, HMGB1, TRIM24, YTHDF2, ZFHX3, PRKCD, RAD17, PAK4, MLLT10, SMURF1, MED19, PTS, MLLT3, HOXA5, SPOP, ID2, TPK1, VHL, SMUG1, CAP1, MAP3K1, DLX6, CDK13, CHRM3, PIM1, FNDC3B, FOXN3, GPR50, IRF4, ATG4B, PITPNA, PSMB9, EIF4G2, SPI1, RASSF2, SATB2, ELFN2, NKAP, STAT3, ERBB3, WWP1, PTBP3, RLF, MAL2, TWF1, BAP1, GMPS, CLK3, KCND1, IRAK2, CMTM4, FKBP5, SLC26A6, FBXO42, ACTN1, KIAA1549, VEZT, TP53INP1, CDCA2, ABI2, PSAT1, KLHL6, CDKN1C, KLF5, RUNX1, NCOA4, TIMM17A, ARID4B, VANGL1, MDM4, MEIS1, MITF, PLAG1, PSD3, PTGS2, DACH1, TNIK, HOXC8, AVEN, TRIM71, ULK1, RAB39B, NOS1, SIX1, FSCN1, CD40, DEPDC1B, ATRX, SESTD1, GLIS2, EPHA2, USP37, VEGFA, WASL, RBM47, TLR4, FGF1, FAM193B, SCAMP3, SLIT2, RBBP5, TET3, KDM2A, RAP1B, GFRA1, IFI30, NADK, RAB2A, DDIT4, CNN2, PIEZO1, JAG1, SETD5, CHEK2, TAGLN2, TOP1, RBMS3, DCX, FRS2, GOLPH3L, CAMK2N1, TRIB3, OSMR, CTNND1, GRSF1, YES1, KIF23, MKRN3, TP53, MGAT3, YEATS4, GNA11, RPA1, TRIAP1, MAGI3, PAWR, AJUBA, ESRRG, MDGA2, PRKCB, MAP3K7, EBF1, ME1, BCL9, CDCA7, ZMAT3, GOLPH3, SLC25A11, SPOCK1, CDK12, PTGDR, SLC5A8, ADAM9, PCMT1, CBX4, CXCR4, PAX9, CBX3, ADPGK, FAM168B, FGF11, CADM1, GCNT1, FYN, NFAT5, DIRAS2, LETMD1, DNAJC27, SIX4, TBL1X, TRA2B, HOXB5, PDE10A, MEX3A, ABCB10, FBXO11, PTPRA, PHF21B, LHX3, CRKL, SOX9, PRRC2A, ROR1, RALGPS2, MTHFD2, MYBL2, CEBPA, PIK3R2, ASXL3, CBX8, CDH5, SCAI, TM9SF4, SEMA6D, BRD4, SHOC2, HIC1, HAT1, TBP, STOM, KDM3A, ANKRD28, TACR3, BACH1, DLK1, ABL2, ATP7A, CHL1, ELK3, IST1, MGAT5, ICOS, MYO10, ZNF322, PPP2R2C, RAB31, MAFG, DDB2, ABCC4, AVL9, LIN28B, S1PR1, RPGR, TRAF4, GLI3, IL17RD, CKAP4, PRRT2, LOX, KCNH1, IRS1, SBDS, HOXA3, KDM3B, FMR1

Column: pone.0267291.s010.xlsx-Table_S5-miR-381_targets
Caption: regulated by these miRNAs. Our analysis suggested that these miRNAs could target several genes (**S6 Table**)  The predicted targets of the DLK1-DIO3 locus-embedded miRNAs miR-381, miR-411, and miR-1247 obtained using TargetScan.(XLSX)  Click here for additional data file
Genes (822): PRMT6, NHLH2, RNF40, ABCD3, TRIM26, ST6GAL2, LRRC8B, EIF4G3, KCNE3, GTF2I, TMEM68, KLF16, SPRY1, SLC34A2, CLCF1, RAB11FIP1, ETS2, HSDL2, TGFB3, HOXC8, GDAP2, SORL1, CACNA1C, GRAMD4, PPP2R5E, IER5, PATL1, HNRNPD, CPNE2, FZD3, GABRB1, DENND2B, GPRIN3, CSTF2, SATB1, PCYOX1, JAK2, FOXJ3, ZNF292, JAG2, HIPK1, DYRK3, ERBB4, DGKD, TVP23B, KAT6B, MATN2, GLS, TSC22D2, LIG3, CUX2, TET3, MARK1, FRS2, BNC1, CAND1, EXT1, ZBTB49, GNA11, NUDT11, FAXC, MNX1, UBE2W, ANO1, SLC6A8, BTF3L4, TAF3, GABRB3, GABRG1, GATAD2A, DGKH, MALT1, RIMKLB, TMEM168, DR1, ABRAXAS1, SOX2, CSRNP3, FBXO45, RAP1GDS1, PLXNA4, GOLM1, PIWIL2, EN1, SRGAP2, NEXMIF, SNRK, TMEM39A, MITF, HCN1, ICE1, PDGFC, AGPAT3, HACD2, BAZ1B, HOXD12, CRTC3, HEATR5A, ARID4B, SMO, LARP1, SMOC1, ITM2C, GNB4, SCIN, SFRP2, CLIP3, ZNF521, ZC3H11A, CORO1C, TRIM63, KCTD15, MAVS, LURAP1L, TAOK1, BHLHE40, MED14, CCND2, KLHL15, MN1, ZNF697, DENND2C, RAB39B, CREBZF, PDE10A, FGF16, EPC1, HMGB2, NRXN3, PRDM12, TAF4B, MOSMO, IREB2, KHDRBS1, CCNA2, SERTAD4, PRPF38B, SCAMP1, FAM107B, RRAS2, ACSL3, TASOR, AGO3, TCERG1, NCKAP1, MEGF9, CUL3, SYT11, FSCN1, SEPHS1, CEP76, GMEB1, DHX40, DIO2, SP2, EIF4A1, KLF10, NEUROD1, TMED7, SAMD12, MYCBP, PPP1R3F, SP8, ATXN7L1, GPR37, RNF217, HOXA13, PBX1, CNKSR3, CRTC1, RHBDD2, MGA, HOXA9, NFASC, AMER2, EIF4G2, WASF3, ARAP2, XPR1, SHANK2, HAT1, NFIA, BNC2, NAMPT, NBEAL1, EML1, SLC25A24, ITGB1BP2, IMPACT, ARHGAP35, WAC, ANK3, PDAP1, HMGXB4, KCNE4, FAM222A, PAN3, HNRNPA1, RAP1A, HOOK3, TFAP2B, PLPP3, VCF2, MARCHF6, ITCH, OSBPL10, SIK2, PHF21A, PPM1L, NR5A2, SYNGR3, UBE2E2, CLDN1, NCAM2, UBE2B, MTF1, FAM184B, DDHD1, BCL11B, FA2H, GRIA1, ZDHHC23, SPPL3, AFF1, NFAT5, PRRC2A, ZNF740, WWC1, ZFAND3, USP15, BTG1, INSIG2, BRD4, MID2, RNF34, VCAM1, UBN1, CYP7B1, MFN1, WDR91, ID1, PTCHD3, SCX, WNT5A, PDS5A, ESR1, CDC37L1, ORC2, INSIG1, CSNK2A1, SBNO1, ADNP, MTCL3, HCN4, PRKG1, DLGAP2, RAB6B, DKK3, PPM1D, HMGN2, ZFYVE21, TRPM7, EMP2, USP46, THRB, ZNF652, LHX5, LRRC4, PCGF3, IQSEC2, PPP2R2C, WEE1, SGO1, BMPR1A, ATP6V0A2, PEX13, ZSWIM4, EXOC8, SLMAP, CARMIL3, PIK3C3, CYFIP1, PFKFB3, TSC22D1, GRIN2B, CCNK, LAMA4, TRERF1, KLF3, EMSY, G3BP1, SENP6, SLC6A17, CNNM4, GIN1, CBL, MAP3K2, CILK1, FGF1, MED13L, SPTSSA, CRACD, KIAA0408, UBR1, HGF, RNF114, PNN, XPO7, SELENOK, NR3C1, CDYL2, STX7, TENM1, SNX29, PTP4A1, MMP24, DCUN1D3, MYCBP2, DAG1, TAFA5, DNAJB14, LIPG, NOTCH3, KCNH1, RCAN2, PRPF8, CTU2, CREBRF, ZBTB22, APBA1, CCNY, DCAF10, NRXN1, CDC73, IL15RA, NUP35, ARHGAP20, TRPC4, SLK, GOLGA1, ROCK2, NLK, MMGT1, SPRED1, NRP2, GRHL1, EIF1, CASD1, FAM199X, NKX6-1, GTF2A1, UBXN7, NT5DC4, FOSL2, RFX1, ZNF384, PDS5B, NFYB, TXNDC5, GAD1, KCTD3, ASPHD2, PPP1R14C, ST6GALNAC3, RNF11, MSL2, NFKBIA, MAP4, TMEM259, TMEM170B, RPL22, UBE4A, TMEM184C, BTBD7, TNS3, FYN, ERF, PPP1CB, ZFHX3, TBC1D15, SPEN, RIC1, RAB2A, CADM1, AFF4, CNBP, SMARCA5, AKNA, RC3H1, UNC79, MSANTD4, STRBP, GOLGA2, TENT5A, VPS29, DDX6, APC, QTMAN, ACTR3, SELE, HIC1, RNF24, PTBP3, PLEKHA6, MAP3K20, EPB41, REL, HMGB1, BCL2L11, CBX5, LYSMD3, HBP1, PDCL, RNF125, RRP15, MTSS1, STK38L, PSD2, SLC8A1, ADGRA3, SALL1, PARD6B, STK24, SLC44A1, SLC71A2, IPO7, RAB30, CHD1, ZFPM2, RBM24, MAGI1, EPB41L1, HMBOX1, ZMYND11, PHACTR4, NSD1, USP34, CTBP2, ATAD5, CHMP1B, TCF3, PCDH8, CMTM4, RSF1, GRIN3A, ID2, AAK1, CHTOP, HNRNPL, CHD2, SIRPA, NUDT4, TPD52, XIAP, VMA21, GRHL3, RAP2C, CCDC30, KLF12, PSD3, DDR2, COL11A1, PTBP1, SLC30A4, POU4F1, DENND4C, SLITRK3, FAM168B, VCAN, CREB1, EPS8, R3HDM2, FOXP2, CGGBP1, NUCKS1, DCBLD2, MED6, HHIP, ZBTB14, PDE1C, SOCS5, DCAF12, GPC6, GJA9, RBM12B, HECTD1, ABI3BP, KMT2E, DVL2, AFF3, ADAMTSL3, SPRY4, POU3F3, SNX27, LANCL3, GRM5, ST8SIA2, ANKRD12, CREBBP, DLL4, THBS1, DNALI1, DLC1, SYVN1, TM4SF1, C15orf61, RALGPS1, DAGLA, BCKDHB, MARCKS, ETS1, RRN3, SCAF8, GDF11, CWC22, CDC42BPA, DMTF1, MTMR12, HCFC2, SLC25A16, FKBP5, SP5, PSIP1, BIRC6, MXI1, UNC5D, STK40, CHD4, NRF1, PNRC1, VAMP1, CCAR2, ANKRD50, XKR7, SP1, ATP2A2, CXXC4, PPP4R3B, RNF152, ACBD5, VCPIP1, TWIST1, CECR2, VSNL1, BDNF, GFRA1, SPAST, SEPTIN11, MED13, LRRC58, LRP6, RBFOX2, JPH3, SLC35F5, KDM5B, SYF2, FBXL18, VLDLR, LCOR, AZIN1, YTHDC1, FLRT3, EEA1, RAPGEFL1, SMIM14, ZBTB39, TM7SF3, VAV3, R3HDM1, SGTB, USF3, ITGA6, ZC3H4, ZMYM4, CNOT2, FBXL3, KCNQ3, EIF3A, CHD9, SOX4, RBPJ, SLC35A5, CR1, KRAS, PPP1R10, SLAIN2, TIAL1, COL25A1, RELCH, APPBP2, KIF1B, NASP, FRMD4B, SLC4A5, MAGT1, STOX2, PI15, CNOT7, FILIP1L, PURB, GRK5, NTN4, RORB, UBXN2B, PCSK2, FGF7, PPP6C, RHOQ, RNF2, UBE2F, FGFR2, CTNNA2, EXO1, CLCN5, ZBTB16, SH2B3, ELOVL7, KMT5B, SP9, LRRC1, VAPA, BAMBI, KANSL1, KCTD12, MEIS2, RFX3, STYX, TVP23C, KPNA3, RAB11FIP2, ATRN, GAPVD1, EPHB4, AP1AR, JADE2, NHS, APPL1, NKRF, HSPA13, RFFL, MARCHF1, RETREG3, RGS17, SLC7A1, LRFN1, IL1RAPL1, CLSPN, PAPOLG, GAS2, ARIH1, HIP1, MAML2, MSRB3, SPINDOC, ARK2N, FAM117A, ACVR2B, PHIP, SRSF9, CEP41, OSBPL3, KCNH5, GREB1, PPP2R2D, TECTB, CRK, SCARB2, CADPS2, VASH2, PM20D2, MCC, LZTS2, NACC2, ELK4, PRICKLE2, NKX2-8, RNF111, RPRD1A, PCNP, CRISPLD1, USP1, ZNF592, DEK, EML5, DCLK3, SLC18A2, VCL, SKIL, BMPR2, SETX, BMPER, ROCK1, SRSF1, CFTR, GRIN2A, UBR5, SUV39H2, RYBP, HNRNPR, UNC119B, TRIO, GLUL, PDE7B, DCUN1D1, RPRD1B, GRM8, PKIA, SLC38A1, KLF7, WAPL, RNF149, KIF11, TUT4, TP53BP1, SCAI, SUGT1, KDSR, CBX8, FAT3, YY1, FYTTD1, SDC2, ARHGAP44, PIK3C2B, ASF1B, MLLT6, ZBTB20, ELOVL2, PIP4K2B, PRR12, TLN2, LIN7C, PPIL4, NR2C2, ANO4, COL3A1, DOCK11, TEAD1, FNBP4, NECTIN1, SLC4A4, UBE3A, MCL1, PHF2, NBEA, ELF2, RPL35A, HACE1, NUFIP2, KCNJ3, LEPROTL1, MBNL1, AKAP12, KPNA6, APP, SNX9, SBF2, DPP8, ORC4, ARHGEF33, RIT1, DCC, GAS1, GPR34, RASGEF1A, SPRY3, EBF1, NFATC2, PPP1R2, LMO3, KDM2B, CLOCK, NUP37, MAFG, GTF2E1, BCLAF3, LEF1, TBC1D4, MMAB, COL13A1, MXD1, LARP4B, SORBS1, ZNF532, SEMA6D, RAB11B, THUMPD1, KIF3A, JPH1, HMGCR, KDM7A, OTUD3, NCOA2, SRSF10, RRAGD, F3, PPM1A, RNF144A, AGFG1, ZDHHC2, KIN, ZBTB38, OSBP, TM4SF4, ARHGAP24, MAN1A2, PTMS, RPS6KA3, GPC1, NPR3, FAM241A, NDUFAB1, NFIC, ZNF236, ASXL2, SLC25A53, ITM2B, RNF216, DCAF7, BTBD1, ADGRL1, RAB10

Column: pone.0267291.s010.xlsx-Table_S5-miR-411_targets
Genes (113): KIAA1549L, HNRNPUL1, PPTC7, CTDP1, CAMSAP1, CCDC85C, KPNA2, SF3B3, FZD4, ABRAXAS2, RAPGEF2, VPS53, AGO1, NRF1, CD200, LNX1, NAV3, ZFAND5, PDS5A, SEMA3A, PSMD12, FAM204A, CAMLG, RAB21, FRMD4A, SSUH2, RAB3C, MAML3, CYLD, SLC6A4, LRP12, MIB1, CLIP2, FBXL5, SLC30A6, ANTXR2, SPRY4, MAP2K1, MOSMO, SP2, LRRC59, EIF4G2, TLE2, YAF2, NPFFR1, SRSF10, ERBB4, ELFN1, CAMKK2, STIM2, C21orf91, WNT10B, SP1, KLHL3, FNIP1, NUDT5, SSR3, UBE2R2, PREX2, SCD5, ATP5PB, EBF2, HNRNPA1, CSNK1G1, CALML4, RUNX1T1, EPC1, CATSPERG, MPHOSPH8, WNT7A, POU4F1, RAB10, GNAZ, MFRP, VAMP1, MAML2, IL17RB, CDH2, SHANK2, ZDHHC3, RANBP2, HMGN3, GTF2I, ATP2B4, PREX1, KDM6A, TGFBR2, HNRNPH3, DUSP1, APOLD1, CPT1A, NUDT4, LRIG2, UBE2W, PUM1, NFE2L3, NFATC2IP, ASB14, PXDC1, KLF7, GRID2, MYPN, CACNB4, FBXL3, USP49, ZNRF3, CLCN5, CCNT1, AKAP5, RORB, RYBP, BNIP3, MMP19

Column: pone.0267291.s010.xlsx-Table_S5-miR-1247_targets
Genes (1001): CBFA2T3, SMC1A, TENM1, SLC29A1, PHF21A, SYT11, PKNOX1, CD8A, PFKFB3, BCAS2, ASPNAT, SCARB1, ANKRD54, CTNS, ATG4A, FAM131B, PIGG, TMEM184A, SNURF, DNAL4, ISLR2, CD248, NDUFA7, NTNG2, CXCR5, BCR, CYTH3, UCN2, PDXK, NUDT16L1, CBX7, RTN4RL1, VPS53, FUT1, RIGI, GRIN1, PABPC1, PLCH2, SLC11A2, DUSP15, MSX2, MRM1, CACNA1I, GRIK5, MACROD2, LRRC14B, CYP26B1, NLRP1, NF2, C14orf180, RBFOX3, MTUS2, NIBAN2, FUT7, HES4, FASTK, MUC20, NECAP2, CYB5A, MCEMP1, RPL13, KIRREL3, CACTIN, SYNDIG1L, PRR29, LHPP, PLCL2, WDR53, P2RY11, RUMY2, TNFRSF25, HPSE2, OSR1, DLGAP3, RAB3C, RELA, NKX2-1, YIF1B, MRM2, GALNT11, POU6F2, APC2, PTPN4, ABI2, CDH23, SACK1F, TMEM26, PEX26, MGAT3, H6PD, SOCS5, SPPL2A, CERS3, RBM10, NBN, PNRC1, SH3D19, MCPH1, LRRN1, TMEM201, CROCC, DUSP26, HCN2, DNAJA3, FBXL18, AMER2, BCL9L, DVL3, B4GALT7, GPC1, LTO1, AGPAT3, UNC13A, C14orf119, NHLH2, GAPT, OTUD6A, IP6K1, CHRFAM7A, CACNG7, KMT5A, TRIM26, CDC42EP2, NCCRP1, RXRA, FYRD1, DRGX, FAM53B, PRR14L, WDR33, MBD3, SLC35H1, GNB1L, RASL10A, CTF1, NBPF6, TIGAR, RAB36, SSTR3, CD38, KIF3C, IL22RA1, PTCHD1, SEMA3F, ITGA8, SIM1, CASZ1, DEXI, TMEM242, APLN, COQ4, AP2A2, LIX1, WNT9B, MIGA1, WDR31, MEX3D, WNK2, TRMT10C, MASTL, SLC7A1, ARL6IP1, SASH3, NEDD4L, GMPR, NRG2, STX1B, WAC, MLLT1, AGAP1, GZMM, CCDC9B, ADH7, DOT1L, RNF126, POFUT1, DBNL, MARK2, GIT2, BRD1, SLC25A16, ATXN7L1, CBX6, SMARCC1, KNDC1, NFIX, MMP15, EPHB2, SPOCK2, CHMP7, PYCARD, CPEB4, MAPK9, PAK1IP1, SUN2, RBM19, C19orf47, PPIL2, VPS37B, CDV3, TAB1, TBL3, FAM20C, TRIM72, MOB2, POU2F1, GRAMD4, IBA57, SLC6A19, MEGF6, CHRNA7, SMOC1, NAPA, ADGRD2, PITPNM2, RAB26, CABLES1, NOL3, CFD, CLPP, SPSB1, SNX15, ZNF573, CDHR2, ARMC10, DUSP4, NPC1, SLC12A4, OPRL1, KIAA1671, PIM1, MAGIX, ATP10B, RUMY4, ANAPC16, B3GNT6, TRIM39, SH3BP5L, SGSM1, FAXC, CARHSP1, SAYSD1, RTL5, NDEL1, PLTP, SNTB1, PIRT, NUTF2, CEACAM4, GATA2, TRIM11, NLN, SEMA6D, C19orf12, CD7, RORC, PIDD1, SERINC3, APOLD1, UBE3C, PKP1, VPS18, UBQLN1, PHLDB3, CREBZF, CSF1, KIF18B, ZNF554, CASTOR2, TRAM2, HDAC11, SYNRG, MGAT5, DUOXA1, ALG10, SSTR2, LRATD2, CACNA1C, CCNB1IP1, HSPA12A, CD93, ZNF778, GPR37L1, SLC30A3, ITGAM, ZNF2, HSD3B7, ENTREP2, PGGHG, TCFL5, RCC2, HOXC5, ACVR2B, PLA2G2F, SLC38A9, C1orf21, CSNK2A2, RAB3IP, ACHE, TAFA5, GPLD1, AP1S1, CCDC97, NDRG4, RPL27A, SNX30, LEPROTL1, FOXK1, ARK2C, CCL16, CYB5R3, GPR34, ARF6, UMPS, NCF1, PITPNC1, CBX8, BICDL1, ZBTB17, COX15, GLI4, COL22A1, NIPAL3, ADGRF3, LHFPL2, PPIF, BSDC1, PHF19, ZNF529, GPSM1, ADAM15, SYNGR1, ATCAY, ZNF726, KLHL28, TMEM107, MLST8, ONECUT3, HPS5, NRP2, ERFE, TOM1L2, LRRC4, CLSTN3, ITGA3, MYO1D, ABCA3, PITPNM3, MFAP3, RANBP10, ADRA2C, NDUFAF5, SLC2A10, GNAQ, XRCC3, RALGPS1, SULF1, BTD, DIDO1, AIPL1, CCNF, NIBAN3, ZNF280D, WNT3, VAMP1, EPHA1, GRAP2, MAP2K2, CSF3, ACSL6, KLF17, FANCA, KIF1A, CBARP, RIMS3, NPFFR1, RARA, RILP, ANTXR2, AMDHD2, TSPOAP1, MSANTD4, THRA, SYNPO2, TECPR1, ADAM11, CIT, RNGTT, STIMATE, ICA1L, RASL12, CCNK, SYTL3, OGFOD3, KCNK13, LUC7L, ZNF860, CUX2, BTBD9, ZNF85, ATPSCKMT, SCAI, LBH, SIT1, KLHL25, GNPTG, IGSF9B, ERCC1, ALDH1L2, SLC29A4, TRHDE, COA8, PLPP2, SH3PXD2A, RADIL, FOXO6, ZNF324B, METRN, WSCD1, MAPK11, REEP2, PAQR4, SPOUT1, DUSP9, CHID1, CLDN19, TNFSF13, THUMPD2, ANO5, ING5, HTR6, PLA2G2C, RBM33, ZFPM1, PGAP6, JCAD, ITIH5, TNFRSF18, ELFN2, DAPK3, PEX10, ADM2, JMJD4, TIGD5, KMT2D, ADARB2, GNG4, LDLR, RAP1GAP2, VIRMA, KANSL3, CBL, ZNF708, BANP, SNRPE, HJURP, ZNF704, FN3KRP, PSAPL1, CCNP, POC1A, PPP1R3E, N4BP3, TOLLIP, LAMA4, TNRC6A, EPN2, PXDC1, ZNF48, ESPNL, JUN, GRHPR, GGTLC3, DNAH3, STK17B, PIK3C2A, DNAI2, NUPR1, NKD1, SLC60A1, MRGPRF, PRDM2, NSMCE1, LAMTOR4, MED29, UST, AMACR, YIPF4, DOCK7, RESF1, SACK1H, PRKRIP1, ARL8B, WNT3A, HPR, PLCXD3, NAXD, CYYR1, GPR55, GYG2, PLEKHG4B, ING2, KAZALD1, ANKRD35, SEMA4F, MRPS23, VSNL1, KLF13, JARID2, EPAS1, MRPL57, MECP2, PARVG, NXPH4, METTL21A, CLEC16A, NNMT, PPM1F, AP5Z1, TBKBP1, PARP8, FGFR4, TMPRSS9, GABBR2, PRSS57, FFAR4, CCDC127, FAM229B, HNF4A, ZNF605, LIPE, TNFRSF4, ZC3H12D, NTN1, ARSA, MYCBP2, ZNF346, DOC2B, SYMPK, ACBD3, MMP17, MYADML2, CTDSPL, MED16, POLDIP3, CHST8, LPAR2, ME2, WDR45B, HIC1, SMAD2, SOCS3, HPN, CTCFL, HECTD3, CSTB, SETX, VKORC1L1, LRTM2, TLDC2, NTNG1, EPPK1, GRK2, SLC8A1, ATP6V1C1, SRCIN1, FER, HPS4, MVB12B, HIP1, GATAD2B, CALB2, DNAJC16, SALL2, CDC34, DARS1, THAP8, PRRT2, DPF2, FADS2, MAN2B2, ADSL, PAX5, FUS, STOML1, GLP1R, SEC14L1, CPXM1, TRAPPC9, SELENON, TSPYL4, INHBB, RPUSD2, SHC3, NFX1, ZNF74, PPIC, TCF20, RNF103, FIBCD1, HTR5A, GRB7, ZZEF1, TJP1, PRR12, GPR17, DNASE2, TMEM132C, CEP43, ADAP1, SLC47A1, CASKIN2, SH3BP2, CEP78, ZNF324, ST6GAL2, KLHL27, ACOX3, ASB13, WARS1, CDC42EP4, NEIL2, PRORP, F10, GTF3C1, TMEM250, SMARCC2, CD79B, RCVRN, MMD2, TMEM200B, GABPB2, LAMP1, USP22, DNAJC5, EIF2B5, LCN10, EFHD2, GBX2, NBPF11, ACKR3, TLCD2, MRPL12, LYRM4, CNKSR2, WTIP, NCS1, MTG1, LSAMP, RRM2, NAT10, PRDM16, ZNF784, LAMTOR3, CCM2L, TTYH2, GIGYF1, SNX25, RND1, FXN, PLIN4, LEPR, ANGPT2, GAB2, UBE2Q1, MAP3K9, XKR7, PPP1R12C, FGB, THUMPD1, RPA1, GAB3, MCCC2, OBP2B, DYRK3, TMEM71, EEPD1, TNRC6C, AUTS2, WDR81, URM1, PDF, POLR3D, CNOT6, TMEM167B, DNASE1L2, H2AJ, LZTS1, RUMY3, ZC3H6, PAX7, RRP1, RAB3B, ASB6, SLC20A2, TMEM38A, LOC102724197, BEND7, DNTTIP2, ATG14, DENND6B, CALML4, ZNF146, ETS2, NFATC2, PIK3C3, FEM1A, TMBIM4, GREM2, ROBO4, C21orf58, HES5, PPP2R3B, RTBDN, LPIN2, TPCN1, DNAJC30, STX17, GPR26, C1QTNF6, ADGRA1, ZNF512B, ZNF850, NPTX2, TSPAN33, GSE1, KDM6A, ATP6V1B1, HAUS5, ELF4, MCHR1, OPRD1, SLC43A2, P3H3, CSMD1, MCTS1, ATXN1, CDH1, TCEANC2, WWC2, MDM4, SLC35E1, SLC35B3, MESD, EPM2A, SHISA9, S100A16, FTO, DVL1, KCNJ5, RBM28, KLC2, ZSWIM9, SLC6A8, CLSTN2, PHACTR3, MAPK1, COL20A1, TRIM41, SLC6A7, KCNJ3, TIMM29, POMGNT1, NSL1, KCTD10, BACH2, LRRTM1, ZBTB46, CLDN4, TIFA, VTA1, ZBTB7A, CIRBP, CDK9, AJAP1, NTRK3, PRELID3A, ZNF28, SALL1, AGO2, FOS, GSC2, MRPL17, ZKSCAN3, BCAR1, RAPGEF2, C17orf107, FHIP2B, SYNM, ASB16, BTBD2, YIPF6, EFHC1, NUP93, TMEM120B, CHRNA4, ABHD5, SIVA1, MYO1C, CHDH, LNPEP, PPAN-P2RY11, HSPH1, KIF26A, MOGS, MAEA, S100Z, DTX2, ZBED4, RIMS4, TAOK3, KIAA0513, NRP1, ADRA2B, ZNF320, TINAGL1, SACK1E, GXYLT2, IKBKB, FGF17, PDLIM4, BLCAP, SLC6A11, LRRC4B, NMT1, H2AC18, OAZ2, ELP2, TMEM184B, FLT1, SHMT1, UROC1, FAM20B, ARL11, ASL, F2RL3, ASB18, CYBRD1, NUP210, TTC36, DCAF4, NETO2, MGAT1, BFAR, AP3D1, HSPBP1, MAN2A2, AGTRAP, LSM4, GNA12, FOXO3, CRAMP1, NSUN3, CACNG8, UBE2R2, RFLNB, NUP35, TSSK1B, TLR6, KLHDC7A, FEV, KCNA2, MMP25, EPOP, MAP2K7, MTTP, PANK4, CLUH, MED31, SYT7, ZFP41, USP5, FCN2, YAF2, KDSR, RNF7, ARHGAP35, HDLBP, DIAPH2, CDIP1, GSTP1, SOX15, PSMB9, MRGPRX4, RSPO1, PDX1, GPR157, EPG5, ZBTB37, TOGARAM2, SLC35B1, AGPAT4, GTF2H5, METTL16, C3orf52, ABHD2, KLHL21, CYP2B6, SPRED3, ANO6, UVSSA, KAT6A, NME3, MPP3, TESK2, FOSL2, KIF13B, FOXK2, ADARB1, PCDH1, JAKMIP3, CFAP184, RTL10, RNF115, TNFRSF13C, NFATC4, NPLOC4, HP, ADAMTS13, EDEM1, CHST1, GPR132, SLC26A11, PLEKHG2, VAV2, TCEA3, CFAP263, PCID2, ITPKB, AGFG2, RAB11B, WDR76, C22orf39, ALS2CL, CEP170B, GRM6, CTU2, SHROOM2, KRTAP10-1, CATSPER1, SF3B3, ZNF787, ZNF746, FAM219A, MORN5, POU3F1, BBX, UBB, WDR73, CENPA, BRSK1, VGLL3, TCF23, PLEC, PRKG2, HAPSTR1, ZNF3, GLIS2, SAMD1, SPC24, NKRF, ZNF831, KRTAP10-9, GADD45GIP1, ITPKC, ATP6V0E2, GNA11, ANKRD27, SUMO2, H2BC17, PAX2, GLTPD2, MOCS1, THEM6, FICD, ZMYM1, NFAM1, POLR3A, RAB11FIP3, ANKRD63, PLXNA3, PTTG1IP, POLR3H, TNFSF12-TNFSF13, TNFSF8, KRTAP10-5, RHOBTB2, PLS3, PDE9A, TSC22D4, UBAP1L, MIXL1, GNG7, ZNF618, PAFAH1B2, B4GALNT3, CDC14B, CBFA2T2, ZNF589, FOSB, B3GNT3
